Paper: PMC7137433
Gene lists read by software from the paper's tables and supplementary files (Rummagene). Names were converted to human gene symbols, whatever the organism studied; row order is not kept.

Column: 12863_2020_850_MOESM2_ESM.xlsx-mRNA-Unnamed_14
Caption: expressed gene analysis of adrenal tissues showed that there were 15 lncRNAs upregulated and **2**  Additional file 2: Table S2. Differentially expressed mRNAs and lncRNAs between follicular phase and luteal phase in WW sheep
Genes (1605): FSD1L, TMEM127, VPS36, TBL1XR1, KIF21A, BICD1, SLC26A2, SDR42E1, KLHL12, IPCEF1, NUP210L, TEX38, MAPK9, PALB2, ERMARD, MOCS2, NRXN3, HDX, DEUP1, GFUS, CDCA7, RP9, KCNJ15, MYCBP, MNAT1, TBCEL, CIBAR1, ANKRD6, NPHP1, N4BP2, LSM14B, MEF2A, GPAT3, RP1L1, ALCAM, SMAGP, FERMT2, ACAA2, ZNF821, LRRC3B, CCDC51, NEXN, PAG1, WDR47, SDF4, ANKS1A, SLC35F5, RNF41, GIPC3, BRD2, LGI1, CEP55, SOX6, ASAP2, DNAJC24, CTSC, ARHGEF4, HP1BP3, CASP2, THAP5, AACS, CPEB1, CD82, RALGAPA1, TFCP2L1, EVI5, NME7, PIGF, MEDAG, NRCAM, TBL1X, SCEL, SORBS1, IWS1, ANKRD16, CUL2, MITF, PCMTD1, PPP2R2B, PKHD1L1, MTBP, DYNC2H1, ELOVL6, TINF2, TSPAN32, CAPN3, PGC, XRN2, WDTC1, ZNF879, COPG2, RFX3, ANLN, CSDE1, MAP2K4, IL1R1, FGF18, ENPP2, THSD7B, RNF150, SEPTIN10, GGA3, FAM219A, FANK1, ZNF189, PCYT1A, NAPEPLD, OST4, APOM, GSK3B, RAPGEF3, CDC42SE2, DDX24, SUPT3H, CHD9, TTC13, ACSM1, RPAP2, PTRH2, DENND1B, PIK3R1, UIMC1, RPL21, FRA10AC1, MIA3, DEFB112, TDP1, BICC1, DENND5B, NAALAD2, CHCHD5, ITGB3, PACSIN2, ASTE1, ANKIB1, PDE1C, C2CD3, SLITRK3, GGNBP2, FAM216A, ASB11, APLF, ZMYM6, TRAF1, NR3C1, KYAT1, RAD54B, FBXO31, MBTD1, CD44, MDC1, DYRK3, DGKG, MBD1, RAPGEF5, TLE4, RASA2, ZNF311, MPDZ, BPGM, TNRC6B, DGKE, MAP3K7CL, ZNF75D, CAPN6, RAB37, AP3M1, SPATC1L, MID2, ESRP2, KLHL28, CDHR4, CEP85, TMEM143, CCDC138, WDR59, NRK, CDC42BPA, EZH2, HSPA4L, PLIN2, ATG7, MFN2, ZFP1, YEATS2, MEA1, ENOX1, STOML1, TGFB2, USP54, WDR37, PTAFR, NME6, INO80C, INO80D, DHTKD1, PER3, PCSK5, TXNRD3, SNX25, BRCA2, RBPMS2, PCLAF, PARN, IFT38, GPATCH2L, AKAP11, POLD3, NRG1, LONRF3, MEF2C, PHLDB2, LRFN3, DZANK1, TMEM116, STAT6, CCNB3, ABCG4, GIGYF2, MID1, GGCX, BUB1B, SBSN, ATF7IP, ADORA1, PRKAA1, FAM221A, UNC13A, RBM47, CLK4, ARHGEF6, TP53BP2, DPP8, NUDT6, WWP2, ZNF7, CCDC141, AVL9, CACNB3, ATAD1, CBLL1, SPSB1, DGKB, SS18, TSEN2, RMND5B, GEMIN6, STING1, AP1G2, BTNL2, DOK4, OGDH, GSG1, DLG4, ADD2, ZNF280D, CCNK, TMEM219, WASHC5, TLR3, GNG4, PSEN1, CC2D1A, CDCA7L, PIKFYVE, SCNN1G, TRMO, NTRK2, VPS53, CPT1C, DUSP18, SYT17, PLD2, TMEM45A, TADA2A, ROBO1, PAQR5, WDR33, KIAA0825, AADACL3, BAZ2A, PLEKHA7, PIK3C2G, ATP2B1, COL4A3, DLG1, IGLON5, ASGR2, PCSK7, ZNF133, TBX5, SYTL2, CTHRC1, APBB2, CARD6, BRCA1, RPL34, HFM1, METTL16, SNX13, ELAPOR2, GARNL3, ZNF829, ZNF583, SHC1, PNOC, ZNF770, RABGEF1, IL11RA, TMEM63A, GRIA1, XPNPEP3, IL1RN, DOCK3, THTPA, TMEM209, CHD1L, CIDEA, TMEM67, ZNF75A, ABCA3, NADSYN1, SPIRE1, CCDC136, TBX4, MSS51, RHOF, CTTNBP2NL, HEPHL1, PARS2, MOCS1, TRAPPC3, WDFY2, MARK3, S100PBP, RNF180, ABHD18, CDON, GPM6A, GLMN, SLC25A14, PAX5, GNE, TRMT10B, DCTD, FGFR1, STARD4, KCNE1, WDR53, HYCC2, EFR3A, ATXN3, PAIP2, AK4, PKIB, NAT9, SCN3A, EMSY, RIC8B, CFAP54, OLFML2B, FMN1, CD320, PHF6, PHF14, CDKAL1, NUDCD3, HERC4, SVOP, P2RY12, SLC43A3, DIP2C, ACD, C1QTNF2, PUM1, ZKSCAN2, HMGCLL1, SNX30, OXR1, CSPP1, ELP5, NECAB2, SAP130, PDPK1, P4HA1, IL16, LRRC34, ADAMTSL3, NRBF2, VCAN, SEPTIN8, ZCWPW2, AHNAK, TEC, NOL8, BNC2, RAP1GDS1, HMGXB3, FAM216B, STAU2, KCNAB1, DYM, JAZF1, SUSD6, VMA21, DCTN1, PPP1R9A, B3GALT5, ZNF706, ETV1, PDLIM3, MFRP, SANBR, MORN4, CFAP70, ATRIP, FBXO40, STXBP6, MOB1B, CLDND1, DENND2C, TOM1L1, PLA2G7, ZBTB37, RDH13, BDNF, ME1, ZNF382, KLHL3, CLSTN2, ZPBP2, IGSF10, TPGS2, PUS7L, NRIP1, STRADA, INVS, KCTD18, CCDC181, CCDC149, AP4B1, HEYL, ATP6V1A, SYNE2, ATP11C, EPHA5, ZMPSTE24, CCDC186, LMAN2L, RIMS2, RGS13, BMP4, TMEM25, CHAMP1, MYO6, TBR1, SEMA4A, CADM1, KLHL13, CRTC3, LDHA, CC2D2A, NT5C3A, POC1B, CCDC91, PDZD2, FGG, NTNG1, HIPK3, PBK, MAN2A2, AURKA, SLC41A2, CHRM3, INPP4B, C2CD5, TNPO3, EPS8, ADGRL3, NIN, PLEKHH2, IDH3G, DOP1B, CNTN4, MBOAT1, PRPF3, ECE1, SPATS2L, RDX, ROCK2, MYBL1, LINS1, OSGIN2, MYH11, PLAC8L1, ARHGAP19, ARHGAP26, HLCS, NFYC, GSAP, MTA3, DIP2B, DNAJC17, NEIL1, SUSD1, HMBS, SOS1, CTDSPL2, BTG2, CEP120, NBR1, TAFA4, TRPM3, CCNQ, NABP1, IFT81, PPP3CA, YES1, CEP104, ZCCHC13, BCAT1, SLC8A1, NOL4, BAG6, IRAG1, IKZF2, DTL, PTPN3, KANSL3, FHL2, DLGAP5, DBNDD1, MAN2A1, HMCN1, LRRC28, PRM1, CGNL1, BDP1, CMKLR2, GLCCI1, NCOA6, BTBD8, METTL8, MYBPC1, FREM1, NCKAP5, DPF3, CATIP, STK33, ADGRV1, SH3BP4, POLR3G, PRKG1, ARL4D, CYYR1, ZNF18, MYH10, UNC80, KCNE3, NKAIN3, OCRL, RNF111, ATOSA, TMEM187, TPM3, DDAH1, PAM, NCOA2, ELL2, ASAP1, ARHGAP24, FAM107B, CTNNA3, SCIMP, RNF121, ABLIM1, IER2, CD55, IGF2BP2, MYOF, GRIK2, KRT15, CLEC4A, RNF213, EPHA4, SLC37A2, PLA2G4B, VSIG4, BLM, ELF1, EIF2AK4, RRM2B, TNP1, NAV3, PHF10, ATAD5, TTC27, TMCO4, ARHGAP28, TPD52, INTS2, STXBP5L, EEF2KMT, FASTKD4, NNT, LRRN4, SLC8A3, ZNF329, MIER3, FAM169A, LIPG, DENND4A, THAP6, ATP9A, NAIP, RBBP8, FOXP1, FAM120B, DCUN1D3, DAPP1, CELF4, BICRAL, MAMDC2, KIAA1217, PTK2B, CA9, MEAF6, CASP9, DPAGT1, TCTN1, IPO4, CILP, RNF144B, SGIP1, ZCWPW1, PIGW, TCTN3, MASTL, WNT7B, SLC25A26, CEP162, DYSF, SYT14, TDRD5, CHRM2, TAC1, DNAH7, TLL2, MOB3A, PKP4, TRIP4, AKAP9, RNF4, RFTN2, DLG2, FNIP2, MBNL3, FGD4, CYTH4, XRCC4, S100A1, SULT1B1, CEP44, SLC26A7, SGTB, PHLPP2, SLC12A2, FBXO34, RECK, CATSPER4, TANC2, GPSM2, UXS1, AKAP8L, CLASP2, CNOT1, CABYR, PBLD, TCFL5, KIF2A, ABI2, TBCE, ACVR1C, KAT6B, NFAT5, PACC1, SETD2, LARP4B, PRKCI, SPATA7, CFAP61, NDRG2, TCF4, KIAA0513, CWC22, KATNAL1, NFIL3, ALPL, HOMER2, EPB41, CCT8, RBM34, CPLX2, NBAS, NCAM1, CCAR2, USP40, SIPA1L2, URAD, POSTN, TRPS1, SNX7, MUS81, GHSR, GALNT3, VAMP4, TGM7, CRHR2, NPAS2, ELAVL3, SCML1, ZCCHC4, SENP1, TPM2, ZNF410, SLC4A4, PFDN4, BIVM, HAUS6, ZNF436, RIPOR2, ENTREP2, TLR10, BAP1, SP140, MFSD8, PHTF1, ZFP90, PRMT2, HNRNPK, PELI2, GANC, WDPCP, OSBPL6, MTFR1L, FAM228B, SMAD1, KIAA1191, AKTIP, CSNK1G1, ARHGAP45, TPX2, PPP3CC, SNX16, OSBPL1A, ETV3L, ALG1, ATP6V0A1, PDE10A, PECAM1, LHCGR, HEPH, AIP, ATP10D, ZMYM1, RNF31, LANCL2, KIF23, WDR12, CSTF2, GJB5, BMS1, RAMAC, ST6GALNAC2, NUDT11, ACSM3, BEST4, SIPA1L1, TMEM196, TIGD4, MLKL, PRKACB, STX12, PCMT1, PRXL2A, COL4A6, ERICH2, SPATS1, REV1, GUCY1A1, POGZ, CCDC190, CEP128, DOCK7, ACTG2, MFSD2A, NDST1, SATB1, MICAL2, AIFM2, ADIPOQ, DIPK1A, ITIH4, SETX, PTH2R, PPEF1, EDN1, DAPK1, TNNT1, ATM, MEGF11, DAAM1, SPINT1, DDX55, ERC1, CIT, WDR35, CCNY, SLAMF6, TTK, CLEC12B, SIDT2, MCF2, EIF4G3, CDH7, GLIS3, ZC3H11A, GPR19, ALMS1, SORCS1, ISG20L2, RBMS2, DDX51, PARD3, STARD3, ASB5, MAP9, ZNF207, TRIM23, EIF4G1, SPHKAP, PLCE1, BCAS1, COL25A1, CD47, TMIE, USP2, SLC38A4, AHR, NUF2, PRUNE1, S100A2, ROBO2, KLHL2, PAK3, ELAVL2, ASPSCR1, FAM3B, ZNF420, PRR14L, POC5, MBD5, DALRD3, CCDC92, EDNRA, PTPRM, QKI, SCMH1, SGMS2, ARHGEF28, PIWIL4, CD84, SDCCAG8, ATP11B, R3HDM1, RNF216, EXTL2, RAB5B, ARFGAP1, CCDC150, CREBRF, PRXL2C, MAP7, BTBD10, C4BPA, EBAG9, ZNF568, TLR8, CAMTA1, DHX57, BROX, MYLK, CFAP206, CORO6, TGFBR3, CXCL9, MAFG, MX2, CCDC171, GINS1, DGKH, TBC1D30, BLTP1, DOK1, CREB1, CCDC15, MIER1, CCDC146, MICU2, PGAP2, TEF, CCSER2, RABGAP1, CEP295NL, MTR, GIT2, ABT1, TCF7, WDR17, PRR16, ERC2, TASOR, RBM6, PTPRK, RPH3A, UBXN8, ZNF114, CCDC18, HPS5, APCDD1, CEP63, ELOVL7, DIAPH2, MAP4K4, ALDH7A1, LIN9, SYNE1, CDC14B, OXTR, CASK, ADAM10, CKAP5, PLEKHB1, LAMA4, NR2C2, TOP2A, USP30, EYA4, SETBP1, LAMA3, SNX9, TRIM2, PUS7, METTL15, SF3B5, CDC27, GBX1, DUSP1, UGP2, FN1, USP37, THNSL1, PCM1, PTPRQ, CEP78, LMBR1, TTC17, ZNF684, CCDC54, SLC28A3, CMC1, TET1, ADAP2, NR1H4, VAV3, CBFA2T2, MYL2, CUL5, NCAPD3, SLFN11, SLC37A4, CLCN5, HDAC6, PPP4R4, CPEB2, GNPTAB, RGS6, ELMO1, LYSMD4, CTNNA2, RSL24D1, MPPED2, SLC1A2, CEP290, ZFP69, ADAM32, PHF8, ST3GAL5, HELQ, PLCD4, RPTOR, RCBTB1, SENP6, BABAM2, STXBP5, PCGF2, POLM, SOX5, XIAP, KLF10, IL4R, SPTBN1, AP1S2, RAPGEF2, KIF1B, ASPA, SHTN1, BMAL1, MB, BRD10, RNF214, RASSF9, NF1, CAB39L, TMEM101, DOP1A, ZNF32, LRRC8D, CRYZL1, RGS10, DZIP3, ANO10, RPS6KA5, PFKFB3, TCP11L1, SUPT20H, UBC, ALS2, GRP, MYO9A, ALX1, TBK1, ARSA, INTS13, ROS1, EML6, CDC6, ZCCHC7, OFD1, DSC2, SGCD, KRT35, NUDT2, ABCA5, NEDD1, PMS1, PATE2, LRBA, SYDE2, MYOM2, CCDC102B, FAM184A, CLN3, ZNF518A, ARHGAP23, ARFIP1, ENTPD3, TRIP11, GDAP1, SCLT1, ORAI2, MPHOSPH9, ZCCHC10, FBXO25, MS4A13, CRBN, ADAMTS20, PHF20, HPS3, PIP4K2B, PPRC1, MIA2, MARK1, PHACTR2, ERMP1, OS9, DNAJC6, PROCR, LMO3, PKN2, MTIF2, ACTA2, CD2BP2, PPFIA2, SOD3, NPHS2, CTPS1, BRAF, IGF1, SFXN1, SYK, TBC1D12, CD74, SCAPER, FBXW7, COL24A1, TTC7A, RAPGEF6, ZDHHC23, LARS2, HHATL, CLASP1, DCAF16, RHPN1, ALPK1, DOCK10, FSIP1, ARMCX2, OAZ3, PHOSPHO1, ERCC3, PXK, STAT4, NEK3, NSD1, RFX5, SYCE1L, PIGV, ZNF283, LGALS8, ATP2A3, INPP4A, NUP43, ABI3BP, PRDM5, ATP8A1, CPEB4, MTSS1, GAPT, FLRT3, UBE2J2, KIAA1328, ZNF215, MAPKBP1, CISD1, PRRG4, TTF2, ACSF3, SNX11, SERGEF, SERPINB12, NEK6, TMEM176B, PLN, UEVLD, CACNA2D3, AQP4, GBP5, DIO2, PEAK1, ZMAT3, UTRN, HSD17B6, PRMT5, ADAT2, KLHL20, FOSL1, ASB8, ZDHHC16, PAK1, PHF1, GAB1, CD300LG, SLC11A1, HECW2, ADGRG6, TTLL7, SLCO2B1, ZNF644, JADE1, GPBP1, PRELID2, GRK3, GPR55, MINDY4, SEC22C, GAS7, VCPKMT, DCBLD1, RIC1, PHACTR4, BBS10, SH3KBP1, KERA, FAM13C, MIGA1, DCAF12L2, KLHL32, ANXA7, TEAD1, CHRNB1, LAS1L, RNF38, NRP2, MCEMP1, ACP1, FASTKD3, LARP4, XIRP2, WDR31, EIF4ENIF1, SRPK2, TP53INP1, CHST3, SAFB, KSR2, CYRIB, PRTFDC1, AOC1, CTTNBP2, TACC2, NEK4, COL3A1, ANGEL2, KREMEN1, HNRNPA1, TTC39B, NFX1, TMOD4, EDC4, KPNA6, CNTNAP4, LPCAT2, NEB, SP110, MYADML2, SGMS1, TDRD3, ZBTB44, CFAP91, HMGA1, STX16, PIK3CG, ZMAT1, MYMK, RAB5A, IKZF3, SEMA3A, TEX14, MAPK10, KLHL25, MBNL1, SYCP2, IMPG2, AP2M1, TBC1D32, HAS1, GALK2, PLK4, GCNT1, GPBP1L1, LRRFIP2, SEPTIN4, FAM135A, PROCA1, B4GALNT2, BAZ2B, LAMA2, RNF133, LUC7L3, CYLD, TPRKB, POU2F1, ABCA6, TEN1, MAEL, ZEB1, RALB, USP21, MGAT1, VTI1A, ATG13, EZH1, CRISP2, SLC9A9, MCTP1, PPIP5K2, FMO3, ITIH3, EPN2, PRDX4, HACD3, SH3RF2, ALG5, STX3, ATF7IP2, PPHLN1, PRKCZ, DENND4C, PTPN14, RANBP2, PRG4, RGS3, BEND7, POPDC3, PPFIBP2, DNMT3A, MTF1, PLCB1, ADAMTS16, APBA1, CHD8, LPP, KIF13A, PLEKHA5, VDAC1, SLC25A25, CLTC, DOCK9, FKBP2, DDX23, PPAT, MFF, CCDC82, PPIG, TTYH2, TMEM109, MCTS1, ZFAND6, SERPINA1, TMEM156, RNF144A, EPHB1, BIN3, CEBPG, DMD, VPS13B, SCN1A, DCTN2, PCOLCE2, CHTF8, UNC5D, SLC38A9, CSNK1A1, NCR3LG1, KDM4C, NUBP2, PREPL, ABCA1, PPARGC1A, USP48, PBRM1, ITGB8, RIF1, NOVA1, NUDT5, WDR93, FAM151A, UNC79, DNMT3B, HERC5, CD2, AASDH, MAN2C1, ZMYM4, BTRC, TIAL1, ITSN2, PLS3, SMYD4, MKRN1, PML, CLIP4, ECT2L, SEMA5A, CCHCR1, TPM1, GEN1, ZBTB40, DYNC1I2, EPB41L3, FIG4, PRKCQ, VRTN, ANK2, ATP13A3, C1QTNF3, ATXN2, BSCL2, COL8A1, ETV5, TMEM218, SESN1, POU6F1, XPO4, GINS3, ARHGAP25, DENND1A, NPR2, FRYL, RAB28, CCDC7, SLC35A3, USP28, RBM4B, LASP1, SETDB1, CEP295, EEA1, CCRL2, SPDL1, RIOX2, PHC3, NBEA, TMEM168, DNAL1, NAV2, NR6A1, ZFYVE1, ADGRE2, PROX1, GPR173, LVRN, EXOC1, QTMAN, GPHN, HDAC8, EXTL1, LRRC7, RBM8A, ZFYVE16, PLD1, SLC48A1, CNOT2, ALG6, VPS50, ADARB1, PIGA, SPG11, RSAD1, PDE1A, PHTF2, PIK3R3, DBNDD2, STOM, PDLIM5, MLIP, IGSF5, EYA2, MTHFD2L, CIZ1, CWC27, CLXN, CORO2A, RASSF2, ABCG8, FAM168A, GMDS, MED8, TMOD3, DDC, TBCK, MGAT5, STAMBPL1, LIMCH1, CEP152, KATNIP, RGS22, ZMYND10, MPP2, BTBD16, FAM193B, DDX17, TXNDC11, FAM81A, GABBR2, PANK1, ANXA2, ACSS3, TEX30, PTER, CORO1B, ASB9, CLVS2, B3GALNT1, USP45, ERICH4, LMO7, THOC1, ANKFY1, REPS2, TRIM40, LIG4, RBMS3, PAFAH2, MLF1, ZBTB25, SEMA3C, CUX1, R3HDM2, SAMD12, TAF1D, RASGEF1B, ESRRG, LIN54, ABLIM3, DUS1L, MFAP5, TRIQK, PRPF4, RAB27A, MAP2, STMN1, PPIP5K1, ZNF300, DNAJB12, CTNNB1, PLXDC1, SEMA4F, HGF, SLC25A19, AKT1S1, SPAST, NUGGC, PTGR1, SYNRG, TMEM255A, AMPD3, LYN, NOAZFP, ZGRF1, CEP76, EAF2, RBPJ, LPL, HYI, ZKSCAN5, MYH7, PLAAT5, MON2, CASP3, HIVEP2, STX11, RHOU, KIAA1958, OLFM3, LIF, AADAT, CNN1, LRRFIP1, NEK1, PTPRC, TJP1, FER, ZNF93, SLC16A3, CEP70, MECOM, ARMC2, DES, PRIMPOL, SOAT2, NLRP3, NACA, HYKK, RTEL1, PRDM1, CALCRL, HUWE1, PLA2G2D, TTLL5, PARP11, LNP1, SLC35C1, NCAPD2, PLEKHO1, PTCHD1, MIPOL1, CAPG, MTF2, EML5, AMTN, CEP20, ALAD, CAPN1, ZFYVE9, KIF27, CCDC158, OMA1, RAE1, RNPC3, STXBP4, CIDEC, MEGF10, ZNF605, B4GALT6, STX8, NEK7, BCAP29, POLQ, ATL1, GRIA3, FNBP1, BBX, IDO1

Column: 12863_2020_850_MOESM1_ESM.xlsx-mRNA-Unnamed_15
Caption: The Fig. **1**  Additional file 1: Table S1. Differentially expressed mRNAs and lncRNAs between follicular phase and luteal phase in MM sheep
Genes (460): NEDD1, DDX24, DBI, PET117, BOLA3, RBM22, HOOK3, GFUS, GSTO2, STK11, PTPRM, TOP2B, RBM47, TBC1D32, DYNLRB1, ACAA2, PLPPR1, BCL2L12, UBAP2L, SPHK2, NUCKS1, NFKBIZ, TEN1, PGK1, ATP5MG, PXYLP1, PSMD14, BBS4, PSMD7, SERPINE1, SYNE1, TGFBR2, YIF1B, NME7, P4HA1, PEX1, MIF, GNA14, NAA16, GOLGA4, AP3B1, BLTP2, SIRPA, ETS1, ARMCX2, SRPK2, NMI, PRUNE2, CCHCR1, CEP85L, RAB38, COQ7, MEGF6, FOXJ3, SDHAF4, CHMP1A, GID8, MRPL55, PER3, NDUFAF7, SVIL, RNF181, ANAPC13, ZNF557, ANAPC7, RFC1, DOP1A, RELCH, NADK, NPC2, NPEPPS, NSUN5, MTIF2, RBM26, DNAAF10, NCOA7, SREK1, TDRD3, NFIX, CDH6, DMXL1, FKBP5, B4GALT2, RGP1, RBM39, ELF2, PRPH, PTDSS1, SPATS2L, FKBP4, SPNS1, CDPF1, FBXW11, LASP1, EXOC6, ZBED5, MTF2, RAB28, CENPO, GART, WDFY2, RPL10, QSER1, DYM, PRPF3, FKBP15, KATNBL1, SCAMP3, VWA5A, TMOD1, UST, TRAPPC3, ATG5, EREG, ANKRD10, TGFB3, RHOU, PTGER3, AKIP1, TNKS2, COQ2, RC3H2, PIGV, TSACC, ROBO1, ARRB1, STX16, EPC1, TMEM258, DNAJC14, PHOSPHO2, PPP1R12A, MMAA, TTC23, PIGF, DRAP1, STX4, DCTPP1, MIEN1, TMEM97, PMS1, TRIM38, CRCP, VPS13D, CDC42SE1, NFAT5, GPATCH2L, PPCDC, ENO1, PRPF39, NMRK1, METTL1, PKNOX2, L3MBTL3, ERI1, AKTIP, TXNDC17, GZF1, MARCHF7, MRPL9, ABLIM1, XPR1, MED10, BCLAF1, DCAF13, RELL1, FAM217B, SSNA1, DCPS, IGF2BP2, CAPZA2, VPS35, PLS3, P2RY1, CCNL1, TADA2A, DNAJC17, PAM, CUEDC2, TRAPPC4, MAU2, ZDHHC7, KIAA1217, TMEM68, SHLD2, HADHB, COP1, PPP4R4, NDUFV3, PITPNC1, MAN2C1, EOGT, FAM169A, OMA1, PUM1, TMEM219, DDX6, UBA3, AIFM2, USP48, HUWE1, DIS3, PPCS, FRMD6, SLC25A14, TXLNA, HERC4, MTERF1, ANXA5, DIAPH2, AAGAB, PDLIM7, PIKFYVE, ZNF22, SSB, ZFYVE9, FRZB, UFD1, IL11RA, HNRNPA1, TMCO6, PPFIBP1, SGPP1, MRPS12, PBLD, UBE3B, BBS10, TBCB, TUFM, MIA2, NUDCD2, ROBO2, TRIP12, METTL15, SLC39A14, TARS2, KBTBD2, ANKLE2, PDLIM1, FGFR1, HP1BP3, KLHL24, PTPRE, SFPQ, ERI3, RMND1, NUDT5, KIAA0825, MAPKBP1, CHIC2, SNX2, PEG3, OFD1, SEC14L1, XPA, SPIRE1, STXBP4, DPH5, PXDN, TBL1X, SNX25, SMG6, NIF3L1, RMI1, TSPAN17, ZNF512, CDH2, STAU1, DCAF4, CHD3, TRA2B, KIAA1755, HEBP1, DDX23, TMBIM6, ITIH4, PCDH7, STK11IP, TFDP2, PPHLN1, PDLIM3, CCNL2, POLDIP3, RNF114, CCDC82, SOCS5, FBXO33, NRIP1, NPY, XRCC4, SPAG9, NT5C3A, UIMC1, SLC35B3, PAPSS1, REEP1, RIC1, PTX3, SHPK, MTOR, ARL14EP, IL33R, SLC39A11, DLAT, OTOL1, FAM149B1, ATAD2B, SEPTIN7, TMEM192, CHID1, TALDO1, PAPOLA, NONO, EMP1, VPS51, RSU1, POLR2K, ZNF333, PRMT2, S100PBP, PGM2, MTRF1L, STK25, ANTKMT, MPDZ, FASTKD2, ELOVL7, JMJD1C, FKBP2, ALG6, WASHC3, SSBP4, KIDINS220, DUSP19, ZKSCAN1, HSPA14, ARHGAP20, RIOX2, GPBP1L1, MMUT, WAPL, ENDOG, PRMT7, KCTD9, INVS, ANKS1A, DYNC1I2, UPF3B, ASH1L, ORC4, DTX1, YAP1, PDF, PSMB2, CDK7, FASTKD1, PIAS2, CCDC88A, MAP6D1, GPM6B, CSRP1, VPS13B, NRDC, RBCK1, MOB1B, RAD51C, MCM10, KYAT3, PFKFB2, COL14A1, NAPEPLD, AVIL, HNRNPM, FLAD1, TP53INP1, MSH2, CTSB, SYTL2, BABAM2, POLR3A, GRHPR, SLC6A2, PCF11, TFB1M, GPS2, PECAM1, FUZ, PRKACB, AKR1A1, SLAIN2, TMEM126B, SDHAF2, PHF20L1, ENDOD1, TKT, ITGA2, RPS24, MAN1B1, TCTA, DNAJC24, CHD1L, MRPS33, FKTN, OSGEPL1, SIL1, MRPL24, CACNB4, ACTR3, EPRS1, RITA1, PTCD2, AHNAK, MXD1, WDR33, TSPAN14, DICER1, NRP2, MAP2, KLHL20, RNF216, LIG4, AFTPH, MYSM1, VEZF1, RUNX1T1, MPV17, HIF1AN, ITGB1BP1, TOM1L1, SENP6, SLC9B2, TRMT1L, SLC8A1, BRD2, SLMAP, POLL, BCL6, ARFGAP1, SLC25A26, ANXA6, TPH1, KDM5C, MRPL28, ANKRD54, UBAP2, PRKRA, YWHAG, SFMBT1, RGS16, CHCHD3, SPHKAP, PPRC1, IMMP1L, GTPBP6, GPD1, PIP4K2C, METTL21A, DELE1, ZNF565, ARFIP1
